Paper: PMC9788812
Source: Rummagene, which extracts columns of genes from supplementary tables. Genes are given as human symbols even where the study used another organism, and not in the table's order.

Column: keac232_supplementary_data.docx-5-
Caption: enrolled (six females and seven males aged 23–62 years with mean age 47 years; **Supplementary Table S1**)  Click here for additional data file
Genes (23): SOST, ACP5, SMAD3, TNFSF11, COMP, GAPDH, RUNX2, MGP, TNFRSF11B, TNFRSF11A, ADAMTS5, DIO2, MMP13, ALPL, COL2A1, POSTN, MMP3, ASPN, IL11, SOX9, COL10A1, COL1A1, SPP1

Column: keac232_supplementary_data.docx-6-Extracellular_matrix_genes
Caption: enrolled (six females and seven males aged 23–62 years with mean age 47 years; **Supplementary Table S1**)  Click here for additional data file
Genes (7): ADAMTS5, ACAN, MMP13, COL1A1, COL10A1, SOX9, COL2A1
